Gene lists read by software from the paper's tables and supplementary files (Rummagene). Names were converted to human gene symbols, whatever the organism studied; row order is not kept.

Genes (10): C12orf57 C2 C3 C4A C5 C6 C7 C9 PLAC8 SUPT20H
Column: 68_17083.nxml--Lines
Caption: varied in magnitude among the RSA- and PUE-related traits, heavily influenced by P levels (**Table 7**)  Effects of specific combining ability (SCA) for RSA- and PUE-related traits of 15 maize F1 under low and high P levels. F1 (C1–C15) were derived from 6 inbred lines by diallel matingLPTLRLC1C2C3C4C5C6C7C8C9C10C11C12C13C14C15LSD0.05aLSD0.05b

Paper: PMC5982180
